Paper: PMC10696692
Source: Rummagene, which extracts columns of genes from supplementary tables. Genes are given as human symbols even where the study used another organism, and not in the table's order.

Column: 12943_2023_Article_1891.nxml--GeneName
Caption: results. The results showed that circRNA (Supplementary Fig. S2a-c) was significantly differentially expressed between CD**1**  Significantly different circRNAs and their modified genes in exosomesTAX1BP1ZEB1PHC3AFAP1CCNB1
Genes (5): AFAP1, CCNB1, PHC3, TAX1BP1, ZEB1
